Paper: PMC5217101
Gene lists read by software from the paper's tables and supplementary files (Rummagene). Names were converted to human gene symbols, whatever the organism studied; row order is not kept.

Column: 109TableS6.docx-0-Gene
Caption: Click here for additional data file
Genes (103): ACIN1, ADAMTS4, AKAP8L, ANKRD52, AP1M2, ASB16, ATP1A3, ATP4A, ATXN7L3, BAZ2A, BCKDK, BLOC1S3, BRD4, C1QL4, C5AR1, CACNA1F, CCNQ, CELA1, CHD3, CNN1, CNOT3, COL11A2, COL1A1, COQ10A, CPNE5, CPSF1, CYP21A2, CYP4F22, DHX16, DNAJC22, ESPL1, ETHE1, FAM171A2, FKRP, GALNT6, GLI1, GRIPAP1, HOXC10, HOXC11, HOXC12, HOXC13, HOXC9, IDH3G, IMP4, IQSEC2, ITIH6, KAT8, LIG1, LSM2, LYSMD1, MCOLN1, MED25, MPND, MVP, MYL6, MYO1A, NEDD8, NFE2, NRSN2, OLFM2, OSBPL7, OTUB1, OXA1L, PAN2, PGLYRP2, PIN1, POLD1, PORCN, PPP1R37, PSMB5, PTGES3, R3HDM2, RAB5B, RBM23, RBMS2, RNF41, RTN3, RYR1, S100A11, SGCA, SHD, SHKBP1, SKIC2, SLC61A1, SMUG1, SNRPA, SP1, SPATS2, SUOX, SUPT16H, SUPT5H, SYMPK, TBKBP1, TCF4, TMEM106C, TPPP2, TYK2, VARS1, VDR, WDR49, WDR83OS, ZBTB12, ZNF646

Column: 109TableS5.docx-0-Gene_Name
Caption: Click here for additional data file
Genes (234): ACKR5, ADCY6, AGAP2, AKT2, ANKRD39, APEX1, ARF3, ARL2, ASPDH, ATAT1, ATG4D, ATP5F1B, AVIL, AXL, B4GALT3, BBS1, BCAP31, BLVRB, C19orf53, C6orf136, CACNA1A, CACNB3, CACNG7, CACNG8, CALR, CAMSAP3, CATSPERB, CCDC120, CCDC97, CCNT1, CDK16, CDK2, CHD8, CLASRP, CLEC17A, CLPP, COPZ1, CSAD, CSRNP2, CYP27B1, CYTH2, DAZAP2, DCAF11, DCTN2, DDIT3, DNAJB1, DNM2, DPF1, DRC2, ECSIT, EEF1AKMT3, ERBB3, ESYT1, ETFB, EXOSC4, EXOSC5, FAM50A, FARSA, FBXL12, FBXW9, FKBP11, FKBP2, FLOT1, FLRT1, FMNL3, FUS, FUZ, GABBR1, GATA1, GEMIN7, GET3, GNG3, GNL3L, GPAA1, GPKOW, GPT, GRIK5, GRM6, GTF2F1, GUCY2D, HCFC1, HDAC6, HIF3A, HNRNPUL1, HOOK2, HOXC6, HSPBP1, IKZF4, ILF3, IPO4, JOSD2, JUNB, KANSL2, KCNA7, KCNH2, KEAP1, KHSRP, KIF5A, KLHL33, KMT5C, KRI1, L1CAM, LDLR, LENG1, LENG8, LETMD1, LIN7B, LMTK3, LRRC4B, LTBP4, MAP2K7, MAP4K1, MARK2, MBOAT7, METTL3, MIP, MMP14, MPZ, MRPL52, MYBPC2, NDUFB7, NKPD1, NOP9, NOS3, NOSIP, NR4A1, NRXN2, OPLAH, OS9, OSGEP, OTUD5, PHF8, PIH1D1, PIP4K2C, PLD3, POU2F2, POU6F1, PPOX, PPP1R10, PPP1R12C, PPP1R18, PPP1R9B, PPP4C, PPP5C, PQBP1, PRIM1, PRKCG, PRKCSH, PRMT5, PRPF31, PRPH, PRX, PSENEN, PSMD8, QPRT, RAB4B, RABGGTA, RASAL3, RCE1, RDH5, REC8, RELB, RENBP, RING1, RNASEH2A, RNF31, RPS26, RUVBL2, S100A10, SAE1, SCAF1, SCN1B, SCNM1, SDHC, SEMA4C, SETD1A, SHANK1, SHMT2, SIPA1L3, SLC11A2, SLC17A7, SLC35A2, SLC39A7, SLC44A2, SMARCC2, SMC1A, SMG9, SNRNP70, SOX12, SPINT2, SPRYD3, SPTBN4, SRCAP, SRPK3, SSR4, STAC3, STAP2, STAT6, STIP1, STRN4, STX1B, TARBP2, TBX21, TECR, TFCP2, TFE3, TFPT, TGFB1, THOC6, TIMM29, TINF2, TNNT1, TNPO2, TRAPPC1, TRMT112, TRPT1, TSFM, TSPYL2, TTC9C, UBA1, UBL4A, UBL5, USP39, UXT, WDR45, WNT1, XAB2, YIF1B, YJU2B, ZBTB39, ZNF385A, ZNF653, ZNF668, ZNF865

Column: 109TableS3.docx-0-Gene
Caption: Click here for additional data file
Genes (231): ABCD1, ADCY4, ADGRE5, AIF1, ANKRD23, AP1G2, AP2A1, APEX2, APLP1, APOM, ARAF, ARHGEF25, ASF1B, ATL3, ATP6AP1, AVPR2, BCL7C, BGN, BICDL2, BRSK1, C14orf119, C14orf93, C19orf81, C2CD4D, CA11, CACNG6, CCDC159, CCDC88B, CCHCR1, CCNB1IP1, CCNP, CCT8L2, CDC42EP5, CDH24, CDKN2D, CEBPE, CHMP4A, CLEC11A, CNNM3, CNTROB, CORO1A, CPT1C, CRB3, CYB5D1, CYP2F1, DENND1C, DNAH2, DNAJC4, DOC2A, DOCK6, DPP3, DUSP9, EFS, EGLN2, ELK1, EPN1, EPS8L1, ESRRA, FAM120C, FBRS, FBXL19, FERMT3, FFAR1, FGD1, FGF21, FOXA3, GAPDHS, GARIN5A, GDI1, GLS2, GMPR2, GNG8, GPR173, GPR84, GRAMD1A, GSK3A, HAS1, HAUS7, HIGD1C, HOMEZ, HSD17B14, HSPB6, IGLON5, IL27RA, IRAK1, IRF3, IRF9, ITPKC, IZUMO2, JPH4, KANK2, KCNAB3, KCND1, KCNJ14, KCNK4, KCNN4, KDELR1, KIFC2, KIRREL2, KLC2, KMT2B, KREMEN2, LAGE3, LENG9, LRP10, LRRC8E, MACROD1, MAGED2, MAMSTR, MAPK3, MARCHF9, MDP1, MIA, MMP25, MYADM, MYH14, MYL6B, MYPOP, NFATC4, NR1H2, NTF4, NTN5, NUCB1, NUDT22, ODAD1, ODAD3, ORAI3, PABPN1, PACS1, PAFAH1B3, PALM3, PAQR4, PARP2, PELI3, PHKG2, PIM2, PLEKHA4, PLXNA3, PLXNB3, PNCK, PODNL1, POU5F1, PPFIA3, PPP1R3E, PPP1R3F, PPP6R1, PRDX2, PRDX5, PRKACA, PROSER3, PRR13, PRR14, PRRG2, PRSS53, PSMB11, PSME1, PSME2, PTGIR, PTPRH, RAB1B, RAB3D, RASGRP4, RBCK1, RCN3, REM2, RETN, RGL3, RIPK3, RLN3, RNF181, RPGRIP1, RPS6KA4, RRAS, SAC3D1, SAPCD1, SERPINI2, SLC10A3, SLC22A17, SLC25A23, SLC33A2, SLC44A4, SLC6A16, SLC6A8, SLC7A7, SLC7A8, SNX15, SPHK2, SPIB, SPRED3, SPRYD4, STX10, STXBP2, SYN1, SYNGR4, SYP, SYT5, TBC1D10B, TBX6, TCF19, TEAD2, TEP1, THEM5, TIMP1, TIPE2, TM9SF1, TMC4, TMEM143, TMEM150A, TMEM150B, TMEM187, TMEM205, TMEM86B, TMEM88, TMEM91, TRIB3, TRPM4, TSKS, TSLIG3C, TSPAN16, TTC9B, TTYH1, TUBB4A, TULP2, USP11, VSIG10L, VWA7, WDR87, YIF1A, YPEL3, ZNF784, ZSWIM4

Column: 109TableS4.docx-0-Gene
Caption: Click here for additional data file
Genes (128): ABCF1, ADCK5, ALDH16A1, ALKBH7, ARHGAP9, ATF6B, ATG9B, ATP2B3, B4GALNT1, B9D2, BAG6, BAX, BCAT2, BEST2, BOLA2B, BSCL2, C18orf54, C2orf68, CALM3, CARM1, CCAR2, CCDC106, CCDC22, CCDC68, CD22, CD2BP2, CD37, CDK4, CFP, CLIC1, COL5A3, CTDSP2, CYC1, DBP, DCAF15, DCC, DEDD2, DMPK, DMWD, DNAAF3, DTX3, EFNB3, EHMT2, ELAVL3, EMC10, EMC4, EMP3, EPOR, ERF, FAM3A, FFAR3, FITM1, FKBPL, FLT3LG, FOXH1, FOXP3, GIPC1, HAUS4, HIPK4, HIRIP3, HSPA12B, INO80E, IRF2BP1, IRGC, KASH5, KCNK6, LIN37, MAP3K10, MBD6, MECP2, METTL1, MRPS18B, NACC1, NDUFA3, NPHS1, NUMBL, PCP2, PDLIM2, PDZD4, PET100, PFKFB1, PKMYT1, PLCB3, PLPPR2, POLI, PPP1R14A, PPP1R16A, PRR12, PRRC2A, PRRT1, PRSS8, PSPN, PTPN18, RAB27B, RAB2B, RASIP1, RFX1, RPL13A, RPL18, RXRB, S1PR5, SALL2, SAMD1, SDR39U1, SERTAD1, SLC39A4, STARD6, STX4, SWSAP1, SYT3, TGFBR3L, THTPA, TLCD3B, TMED1, TMEM147, TMUB2, TOX4, TRMT1, TSPAN31, TSR2, TSSK4, TTC5, U2AF2, VMA22, WNK3, WRAP53, YIPF2, ZNF574
